Paper: PMC4737125
Source: Rummagene, which extracts columns of genes from supplementary tables. Genes are given as human symbols even where the study used another organism, and not in the table's order.

Column: BJH-171-574-s008.xls-Infants_TALL-Unnamed_1
Caption: Table SIII. SNP‐array copy number data of infant T‐ALL cases  Click here for additional data file
Genes (8): ETV6, FLT3, IKZF1, IKZF2, KMT2A, MLF1, PTEN, RB1

Column: BJH-171-574-s008.xls-Infants_TALL-Unnamed_5
Caption: Table SIII. SNP‐array copy number data of infant T‐ALL cases  Click here for additional data file
Genes (61): ADRA1A, ARMC3, ATAD1, C14orf132, CCDC81, CD44, CDH13, CDK5RAP2, CDKN2A, CDYL2, CIITA, CLIC5, DLG2, DLG5, DNAH9, DNAJC16, EPC1, ETV6, FLT3, FYN, GPC6, IKZF2, KANSL1, KCNQ1, LINGO2, LIPC, LRP1B, LYPD4, MICAL3, MSR1, MTAP, NAT10, NAV2, NCOA3, NFATC2, NOTCH4, NUMB, PAK5, POFUT2, QKI, RB1, RBMS3, RNMT, RORA, RPH3AL, RSRC1, SEC23B, SH3BP4, SH3GL2, SHOX2, SMAD6, STARD3NL, TARP, TRA, TRB, TSKU, UBXN8, USP10, WWOX, ZFAND4, ZNF160

Column: BJH-171-574-s008.xls-Infants_TALL-Unnamed_8
Caption: Table SIII. SNP‐array copy number data of infant T‐ALL cases  Click here for additional data file
Genes (23): ABR, ARL17B, CD79A, CDKN1C, CDKN2B, DTD1, EED, ELF5, EXOG, FJX1, GFM1, MLF1, NDUFS8, PLA2G4B, PRSS1, PTEN, PTPN20, RIOX1, TARP, TRA, TRD, WDR88, XRCC2

Column: BJH-171-574-s010.xls-Sheet1-M_B_Mansur_et_al
Caption: Table SV. WES data details for patient BR4  Click here for additional data file
Genes (18): BPTF, CHFR, CNGB1, DLX6, DTHD1, EP300, MZF1, NOL8, PDLIM5, PIDD1, PIK3CB, RPL3, SH3BP2, SLC35D1, TCTN2, TIE1, TLK2, TUSC1
